Paper: PMC9291850
Source: Rummagene, which extracts columns of genes from supplementary tables. Genes are given as human symbols even where the study used another organism, and not in the table's order.

Column: GLIA-69-2933-s001.xlsx-Human_data-Grubman_2019
Caption: gene set of human tissue related genes was constructed as described above (see Tables **S3**)  Table S3 Supporting Information  Click here for additional data file
Genes (26): DOCK4, MAML3, ETV6, RCSD1, FOXN3, LPAR6, ELMO1, ZFP36L1, SLC8A1, SH3RF3, CHST11, LRMDA, ARHGAP26, ARHGAP24, PALD1, CSF2RA, ARHGAP22, LDLRAD4, TMSB4X, A2M, CYRIB, NAV3, SLC9A9, SLCO2B1, KCNQ3, BMP2K

Column: GLIA-69-2933-s001.xlsx-Human_data-Mathys_2019
Caption: gene set of human tissue related genes was constructed as described above (see Tables **S3**)  Table S3 Supporting Information  Click here for additional data file
Genes (110): PFN1, SAT1, RAB11FIP3, FCGBP, TXNRD1, EMID1, TMBIM6, RGS1, CEBPA, NR4A2, LHFPL2, ZC3HAV1, SPP1, IFI44L, LPCAT2, RPL18A, BHLHE41, SIGLEC1, MAP1A, CD164, SLC1A5, HDAC9, SLC1A3, BMP2K, ARMC9, TLR7, SLC26A3, NPAS3, ANKRD40, RAD51B, OXR1, THOC6, SOCS6, CSF1R, PARP14, IFIT3, MCF2L2, NAMPT, PTPRG, NR4A3, ARL17B, SHTN1, GPX1, DPYD, XAF1, MAN2A1, RPL36, CHN2, ADGRG1, TSC22D3, C1QC, TNFRSF1B, ZNF90, CACNA1A, FSCN1, RNF144B, TUBB2A, DTNA, CEMIP2, SPARCL1, PTMA, CD81, RCAN2, ARHGAP9, APOE, RPS2, MX2, ITK, PPHLN1, PIGQ, APOC1, EPSTI1, RPLP1, HS3ST4, VSIG4, RPL7A, SRGN, RPL13, RASGEF1B, SYTL3, RPL18, TREM2, HIVEP2, VGLL4, TMEM119, ZC3H12C, RNF149, SRPK1, IFI6, RPL28, TUBA4A, SLTM, PCDH9, SNCA, TRPC1, RUNX3, RADIL, SMCHD1, PDE7A, RPS19, LINGO1, MYADM, RPS28, RORA, FOSL2, SELPLG, IFNGR1, RABGAP1L, MYO1E, SAMD9L

Column: GLIA-69-2933-s001.xlsx-Human_data-Zhou_2020
Caption: gene set of human tissue related genes was constructed as described above (see Tables **S3**)  Table S3 Supporting Information  Click here for additional data file
Genes (533): CHN1, CD81, GLIPR1, COL9A2, CD302, COX4I1, FGD4, RSRP1, ZFP36, SEH1L, DDX3Y, SYT1, STAT1, MEF2A, IL18, COL18A1, VSIG4, SLC18B1, GSTM3, HAMP, MXD4, BACH1, PTPN2, MX2, PIM3, UBB, HLA-DRA, MYO1G, ATP10D, PGK1, IFITM3, MT-ND4L, RAPH1, RPL38, RPL13A, IL6ST, PLXDC2, CEP83, GAPDH, HSPD1, CSF1R, THEMIS2, SIGLEC8, DHX36, HP1BP3, APOE, CTSD, PXK, ADAMTS10, CYSLTR1, MLLT6, IL1B, TBC1D14, CD163L1, EPB41L2, CSF2RA, JAK3, PIM1, HSPA8, PCDH9, OGFRL1, IRF5, MGLL, NCKAP1, SNCB, GNG7, SYNE3, TLR2, MRC2, HLA-DQB1, LGALS1, S100B, RPS2, PEBP1, SLC11A1, CYTL1, ATM, YWHAZ, TRMT1, RPL35, DNM1L, TPM3, SIGLEC9, BCL2A1, KHDRBS3, DUSP1, TCF25, PDE4B, TBC1D8, RBM3, VAPA, PLTP, MT-ND1, COX6A1, MT-ND4, TCF4, DENND11, MT-ATP8, NAMPT, GAA, DHX15, NUP153, FOS, PLXDC1, MT-ND2, RPL41, SUSD3, IL4R, ZFHX3, EPB41L3, PREPL, ATP6V1G2, NRGN, EIF4A2, STX16, LAPTM5, ANKRD22, FNBP4, C12orf75, HECTD2, TMEM59L, TPI1, CREB5, GK, SCO2, CYFIP1, EIF1, RASA4, ACSL1, RASAL3, SLC15A2, DENND3, PTAFR, GNG2, HINT1, PARP14, PSTPIP2, SLC1A2, LAT2, PPIA, TBC1D2B, ATG16L2, PLP1, RHOB, BHLHE41, GABRA1, DDX60, RPL12, ARHGAP26, MIF, YBX3, SRRM2, TP53INP1, RTTN, HRH2, HSP90AB1, IFITM2, RAB24, ARHGAP9, HLA-E, TSPAN7, DNAJB11, PTGDS, TMEM119, HLA-DPA1, SOD1, SLA, MLKL, DOCK8, ARRB2, PCMTD2, PET100, SALL1, PPDPF, RPL10, THBD, MTCH1, PLD4, HSPA1A, VSNL1, SESN3, FCGRT, RNASET2, CRYAB, ARHGAP12, SFMBT2, GLDN, GIT2, LIPA, CEBPD, STMN4, DYNLL1, C3, RNASE6, GPM6A, LIPG, SPATA6, IFI44L, BOLA3, RPL22L1, IFI44, FAM20A, ACTG1, TMEM163, TAF1D, OPALIN, APBB1IP, RASAL2, SPARCL1, AHI1, GCA, NAIP, SLC16A3, SPNS2, GABRG2, CD163, DSE, BCL3, GLCE, ATP2A2, ATP2C1, TBC1D4, FAM135A, MYBPH, TREM2, MT-CO3, ATF7IP, DOC2A, RASGRP3, H2BC18, P3H2, CYP27A1, DOCK4, NUMB, ITGAX, VPS13C, GAP43, CCS, ZNF618, CHI3L1, SPSB3, S100A9, TMSB4X, SOCS3, RBM39, ALDOA, HNMT, TIGD4, STAB1, CSGALNACT1, NME1, IARS1, RTN1, LIMK2, CPED1, OTULINL, HPGDS, COXFA4, VEGFA, SELPLG, CIMAP1B, DPYD, CX3CR1, DIP2A, ISG15, GAL3ST4, BAZ2B, RGL2, AMPD3, SRSF5, MAP3K8, SLC40A1, LY86, LPCAT2, ACY3, SLC2A3, ARHGAP15, KDM5D, TANC1, MT-ND3, TMBIM6, PTPN1, CREBRF, FKBP5, OXR1, SLC11A2, BCL6, TMT1A, SF3B1, MAP1B, BCO2, SLC29A1, A2M, TLR4, MEF2C, ADGRE2, MBNL1, YARS1, ERC2, EIF4A1, LILRB3, NFKBIZ, C6orf62, ANK2, ITPR2, NDUFS5, VMP1, DDX17, EVL, TRAF3IP3, DHRS9, SLC4A7, PFKFB3, SESN1, GLIPR2, WARS1, PSAP, ANXA2, RAB3A, BEX3, PFN1, APPL2, TFRC, RPL26, ACTB, STMN1, SBNO2, STX7, NAGK, TMSB10, GNG3, HMGN2, CLIC1, GOLGA4, ATP6V0B, RNF144B, LYST, ADRB2, SLC25A37, NPIPB5, LILRB4, RPS4Y1, P2RY13, CELF1, HEXA, RGS12, SPRED1, RBIS, P2RY12, SRGAP2, GADD45B, FOXP1, RCSD1, CALM1, SAMSN1, FCHSD2, POLR2J3, UCHL1, CXCL16, IL13RA1, EPSTI1, SNAP25, CEBPA, SYNDIG1, RPL19, NSD3, MANBA, OLFML3, CD93, RPS27L, HDAC9, TAGLN3, RTN4, SHTN1, ANKRD44, GABRB3, COL5A1, XBP1, SEMA3B, CDC37, TIAM1, YWHAG, UTY, EEF1B2, CCK, ATF5, CLK1, MICAL1, DDIT4, RTN3, LRRK1, SPP1, GLUL, PNMA2, MT-CO2, OSBPL3, CALM3, NEFL, FPR1, FTH1, BLNK, SLC37A2, RCN3, RNF149, ASAH1, MCL1, DOK3, ZC3H11A, APMAP, JAM2, DDX21, PRELID1, RPS4X, SRSF7, EVI2B, LHFPL2, KCNMA1, FBXL5, MAP3K2, HLA-A, ARL5A, HLA-DMA, LUC7L3, NABP1, SMG1, CCDC50, RNPC3, DNPH1, SRGN, MT-ATP6, TTLL7, CTTNBP2NL, CFL1, ENOSF1, NRIP1, S100A8, S100A4, ZNG1E, IFNGR1, GPR34, RESF1, CYBA, ZFP36L2, TBC1D5, SOD2, STAT3, CD86, ACSL3, DDX5, RASSF4, RGS1, HLA-DRB1, ENO2, NLRP1, PNISR, ZNF638, RPH3A, SKIL, TIA1, ITM2B, TYMP, SLC20A1, MPC2, OLR1, ERICH1, FCGR1A, FMNL3, HSPA5, P2RX7, MT2A, FCGR3A, CD74, HOPX, HSP90AA1, MS4A7, HLA-B, TUT7, SLC7A5, APP, CST3, SDF2L1, AARS1, RRBP1, TNRC6B, PHIP, MT-CYB, RPS25, DOCK10, LPAR6, FOXN3, VASH1, UQCRB, SH3PXD2B, H2AC19, TIAL1, PLAUR, RPL32, HERC4, CDKN1A, IRF8, PLSCR1, SORL1, PAPOLA, CXCL12, ATG4C, LENG8, SRSF6, BRWD1, GRB2, ALOX5, TAL1, INPP5D, SIGLEC10, MIS18BP1, ENO1, LAP3, MX1, LDHA, HPS3, HSP90B1, ADAM10, GRN, MAF, TSC22D1, CD84, EML4, SOCS6, ADAMTSL2, CEMIP2, SLC38A2, ATP5F1E, IGSF6, SKP1

Column: GLIA-69-2933-s001.xlsx-Human_data-Srinivasan_2020
Caption: gene set of human tissue related genes was constructed as described above (see Tables **S3**)  Table S3 Supporting Information  Click here for additional data file
Genes (63): ZBTB8B, PHETA1, PTPRG, ADAM8, ADAMTS13, ZNF532, EMP2, PSTPIP1, PLXNC1, TLN2, SMIM3, DPYD, ARSA, TGFBI, LSR, SLC17A9, TM9SF1, ATOH8, CHCHD5, FBRSL1, S100A4, GRIA2, SELENBP1, MOV10L1, RIMS2, GAS2L1, USP49, CLDN15, APOE, TSHZ3, CECR2, SECTM1, RFX2, ZNF703, A1BG, STEAP3, ACD, RHPN2, TNFRSF21, FOXP1, ZNF662, ZNF696, PTPRZ1, ZNF843, CBX6, SMAD7, KCNJ5, PPP1R14D, VENTX, TIMM8B, SLC38A7, GYPC, GLT1D1, MEIS1, SERPINF1, ULK3, RUNX3, NIN, ASTN1, LCK, IL15, IGSF10, TTYH3

Column: GLIA-69-2933-s001.xlsx-Human_data-Genes_2_papers; GLIA-69-2933-s001.xlsx-Comparison_with_mouse_data-Human_genes_2_papers
Caption: gene set of human tissue related genes was constructed as described above (see Tables **S3**)  Table S3 Supporting Information  Click here for additional data file
Genes (341): OLR1, SLC11A2, EVL, RHOB, TBC1D5, APOC1, ITGAX, LDLRAD4, EML4, MAF, FBXL5, DDX60, A2M, CHST11, CD163, HDAC9, ERC2, MCF2L2, FOS, CD86, LAPTM5, NAV3, CYFIP1, TBC1D4, TYMP, RPS2, MLLT6, DTNA, SORL1, MAML3, RABGAP1L, FMNL3, SNCA, C12orf75, CST3, FCGR3A, GLIPR1, GLDN, PLXDC1, MT-ND3, ADGRE2, STX7, OXR1, ZC3HAV1, SPNS2, TMEM119, ERICH1, SLC18B1, GIT2, APPL2, P2RY12, IL1B, TMBIM6, AMPD3, FOXN3, IFI44, GNG7, KHDRBS3, SOCS6, PSTPIP2, ARHGAP26, TLR2, CD74, CYP27A1, ASAH1, CEMIP2, FAM135A, FOSL2, DOCK4, GPM6A, LY86, ATM, MAP3K8, SAMD9L, MIS18BP1, ZFP36L2, GADD45B, GK, LAT2, ARHGAP12, DUSP1, PDE7A, VASH1, C3, ARL5A, MGLL, FAM20A, SH3RF3, PCDH9, NAMPT, RNASE6, IFI44L, VMP1, NLRP1, APBB1IP, NPAS3, NRIP1, ENOSF1, PTAFR, ELMO1, SLC8A1, DOC2A, MICAL1, MT-ATP6, IFIT3, HPS3, ADAM10, TBC1D14, LRRK1, BHLHE41, SYNE3, SELPLG, TIGD4, JAK3, NAIP, ADAMTSL2, ZFP36, TCF4, SRGAP2, LGALS1, LHFPL2, ZFHX3, RTTN, CTTNBP2NL, ARHGAP24, TMSB4X, MCL1, SPRED1, MT-ND4L, MAP3K2, CYRIB, TBC1D2B, EPB41L3, RAD51B, ANKRD22, FTH1, APP, CYBA, NFKBIZ, SALL1, TXNRD1, DPYD, ITM2B, GPR34, RASAL3, MT-ND4, FCGBP, CSF1R, BACH1, BAZ2B, STAT1, IL6ST, CSF2RA, CELF1, CEBPA, IL4R, TAL1, MT-CO2, BCL6, RSRP1, DSE, GRB2, FGD4, DOCK10, WARS1, OGFRL1, ZC3H12C, EPB41L2, GLCE, CACNA1A, SLC1A3, SPP1, PLD4, EMID1, SAMSN1, RAPH1, HERC4, CCDC50, HSP90AA1, SYNDIG1, IL18, HIVEP2, LILRB3, ZNF618, MEF2C, DHRS9, VPS13C, ATG4C, PARP14, HPGDS, TMSB10, LILRB4, ITPR2, COL18A1, TREM2, HAMP, RGS12, OSBPL3, TP53INP1, SLC11A1, FSCN1, KCNQ3, ARHGAP9, MT-ND1, DIP2A, MT-ND2, XBP1, TFRC, IRF8, SPARCL1, CD84, SLA, SLC40A1, SLC15A2, ARHGAP22, DENND11, FCHSD2, APOE, SIGLEC1, ZFP36L1, TANC1, MBNL1, EPSTI1, THEMIS2, SLC7A5, RASGRP3, CD81, IFNGR1, RTN3, PFN1, PLSCR1, CXCL16, XAF1, MT-CYB, GNG2, TMEM163, LAP3, TIAM1, STAT3, TRAF3IP3, VEGFA, CYSLTR1, SRGN, CSGALNACT1, TMT1A, SLC4A7, ANKRD44, ATP10D, ALOX5, RORA, BMP2K, DOCK8, MRC2, YWHAZ, ANK2, LYST, PLAUR, HS3ST4, CHI3L1, BCL2A1, PLXDC2, ANXA2, RNF144B, RTN4, MEF2A, INPP5D, RASAL2, MANBA, SLCO2B1, ATP2C1, P2RY13, LPCAT2, RASGEF1B, VSIG4, RCSD1, IFI6, SLC25A37, RNF149, SUSD3, PDE4B, P2RX7, KCNMA1, ACSL1, SF3B1, SAT1, SESN3, IL13RA1, SHTN1, ACY3, LIPA, NR4A2, GOLGA4, YARS1, PFKFB3, LIPG, ZNF638, SFMBT2, MXD4, RASSF4, CPED1, HRH2, PNISR, ARHGAP15, CYTL1, LIMK2, SLC9A9, ADGRG1, ETV6, SIGLEC10, DENND3, SLC37A2, LPAR6, PSAP, P3H2, SYTL3, FKBP5, NR4A3, APMAP, CD93, CDKN1A, MX2, TNRC6B, MYO1E, SPATA6, FOXP1, MX1, PTPN2, ATG16L2, MAN2A1, NAGK, CX3CR1, MT-CO3, BCO2, RGS1, ATF7IP, PTPRG, GCA, PALD1, FCGR1A, MLKL, BLNK

Column: GLIA-69-2933-s001.xlsx-Comparison_with_mouse_data-Holtman_2015; GLIA-69-2933-s003.xlsx-All_genes_reported-Holtman_2015
Caption: gene set of human tissue related genes was constructed as described above (see Tables **S3**)  Table S3 Supporting Information  Click here for additional data file
Genes (164): PKM, SARDH, CD9, SDF4, PLPP1, HECTD2, CXCL1, TIPE1, COL9A2, PLXNA2, PTPRU, GPNMB, ASB10, SOX7, ADM, LY9, RASSF3, FNDC4, NOD2, BST2, FGF13, PMVK, PDZK1IP1, IL18BP, TBC1D1, CREM, DACT1, NBL1, NELFE, SLC25A3, INPP5A, SCARB1, PTRH1, MEOX1, LGALS3BP, TBC1D4, MYO1D, TRIB3, SLC14A2, SLC16A3, UAP1, CD14, SLC2A6, POGK, NAB2, TMEM51, UPK1A, AKT3, ARNT2, MANSC1, TRPM1, CARD11, HIGD1A, ADARB1, ELOVL7, QPCTL, RAMP1, RFTN2, FDPS, SLC66A3, PDE4B, F3, PHLDA3, CXCR4, CD300LF, LDLR, CISH, SDC3, GNG12, WIF1, DHX32, FXYD5, HSPA2, CSTB, QPCT, TMEM42, TCAP, AKAP1, PVR, PHLDB1, PHB2, FARS2, EFNA5, LGI2, NEK5, FZD7, STARD4, SRA1, PRR15, DPYS, SURF1, GCH1, PELI2, AGPAT4, NMB, PTGS2, TEX2, NENF, AXL, ZFAND2A, TAMALIN, IL23A, PPM1J, FGF1, SLC25A13, TRERF1, NEIL2, PPP1R3C, PRICKLE1, VEGFA, TGFB2, DNAJC12, ADSS1, IFNAR2, SCLY, SSX2IP, ERO1A, MBP, ID3, GNAS, LRFN4, CDKN2B, CAPG, AREG, SQLE, PROCR, EFEMP2, CLEC7A, PTGER4, PICK1, APLP2, ADORA1, CDKN2C, BIK, ADCY4, CCK, ST6GAL1, SYNJ2, TSC22D1, SH2B1, SLC2A3, ANGPTL4, ASB11, RASSF1, GPR4, RRAD, CITED4, ETNK2, PERP, YIPF7, KYNU, FYN, LYZL4, COPZ2, B2M, PADI3, BNIP3, MSMO1, KIF1A, TLNRD1, ITGAX, SEC14L2, ATP6V0E2, PMM1

Column: GLIA-69-2933-s004.xlsx-Human_data-Schirmer_2019
Caption: the presence (1) or the absence of each gene (0) reported per paper (Tables **[Link]**)  Table S4 Supporting Information  Click here for additional data file
Genes (25): SLC1A3, SCAF4, ASAH1, DPYD, CSMD1, KCNQ3, SYNDIG1, SLC25A37, SLC2A3, ELF2, FUS, KAT2B, FKBP5, PDE4B, ACSL1, PLCB1, MYO1E, RNF150, C9orf72, PTPRJ, AUTS2, CD163, NCOA2, NRXN3, MAN2A1

Column: GLIA-69-2933-s004.xlsx-Human_data-van_der_Poel_2019
Caption: the presence (1) or the absence of each gene (0) reported per paper (Tables **[Link]**)  Table S4 Supporting Information  Click here for additional data file
Genes (163): CSF1R, ARHGAP9, CLIC4, ARID5B, FCGBP, SPATA6, RHBDF2, PLCB2, ICAM5, PTPRS, RPL19, UBA7, SLC47A1, ABCC3, HMMR, SLC6A8, FCN1, CHI3L1, PPARG, PTX3, FAM177B, SIPA1L3, SLC35E2B, TUBB6, LILRA5, FBXO2, MYH14, CABP4, GPNMB, LGALS1, GPR146, UBE2V1, TPI1, ARHGAP30, SLC47A2, COL1A1, HOXA1, DSP, UQCR10, HPRT1, YIPF5, RAB38, KDM3A, MBLAC2, ANKRD37, ZNF471, GJB6, PPP6R2, FGF11, IGSF21, CLIC6, DARS1, MTG1, ARGLU1, CHRNA1, TSPAN6, JCHAIN, FCAR, SCD, PLB1, RHOA, PTGDS, CFAP126, PGS1, PPP1R3C, CXCR4, CCDC78, USP2, PEAR1, STARD7, PHETA2, TM7SF2, RASAL3, KITLG, DIRAS1, FCRL5, SMOC1, MYOZ1, FAIM2, S100A12, ACAT1, SMO, HYDIN, EFEMP1, MT1G, DNAH9, RAB3GAP1, GALNT2, GHRL, MRC1, UBR7, NEU4, PPL, RBM15B, KCNJ16, PPP1R36, KCNN3, CORO6, MAMLD1, ABCB4, FAM227A, XRCC3, SLC12A9, COX8A, TMEM179B, PCK1, CPLX2, LPCAT4, NSA2, ACKR1, CAVIN2, SLCO2B1, CD209, RGS9, PTPN18, HHATL, STING1, ADCY3, RUMY4, OST4, CTNNAL1, STC2, NDUFS8, ABHD14A-ACY1, ZNF281, ADGRG1, SDC2, VSIG4, NRCAM, ZNF704, EEPD1, ARHGAP10, WDR3, FRMPD2, PYGM, CHST6, LCN2, USP43, LPL, ESR1, PLEKHA7, TRHDE, NLRP6, ZSCAN31, NRARP, GPI, TGIF1, PDCD1LG2, RADX, ABCA2, RIN1, WWC1, PKM, NHLRC3, ANLN, STAB1, COL16A1, NAP1L1, AIMP2, KCTD13, CD300A, SPP1, BCAR3

Column: GLIA-69-2933-s004.xlsx-Human_data-Jäkel_2019
Caption: the presence (1) or the absence of each gene (0) reported per paper (Tables **[Link]**)  Table S4 Supporting Information  Click here for additional data file
Genes (155): CSF2RA, FOXN3, PTPRJ, DOCK4, BNC2, CTSB, HIF1A, C1QA, RPL27A, RNASET2, TXNIP, RPL18, A2M, JUNB, DSCAM, GNB4, KCTD12, RPL35, INPP5D, DIAPH2, FGD4, TMSB4X, PIAS1, CTSZ, FRMD4A, GPNMB, AKAP13, SFMBT2, LHFPL2, SNX29, MBNL1, PLXDC2, SLC9A9, PTPRC, NUPR1, RPS19, GPX1, NHSL1, ACSL1, CYBA, ITPR2, C1QC, TBXAS1, CELF2, ST6GAL1, LYN, C3, MAML2, SRGAP2, ZFP36L2, IFI16, SORL1, LIMS1, LPP, CPM, ARHGAP26, LY86, LRMDA, APOC1, NAV3, FKBP5, LDLRAD4, BHLHE41, AOAH, ARHGAP24, PSAP, ARHGAP22, PADI2, C1QB, SYNDIG1, S100A11, SDCCAG8, ASAH1, HERPUD1, FTL, SAT1, PDE3B, APOE, RUNX1, ADAM28, CEBPA, RPS28, TREM2, SLCO2B1, HS3ST4, RB1, SPP1, DISC1, SSH2, SYK, SRGN, ZFHX3, ETV6, RHBDF2, RPL13, SAMSN1, RASAL2, CXCR4, ELL2, CAPZB, IFNGR1, MSR1, MITF, BMP2K, DUSP1, ARHGAP15, CHST11, GLDN, RPS17, FYB1, RPL41, ZFP36L1, APBB1IP, MED13L, ZFP36, ABR, GAB2, DOCK2, MARCKS, CSF1R, MEF2C, OLR1, HDAC9, KCNQ3, RBM47, SLC8A1, CD81, ATP8B4, RAPGEF1, SLC1A3, DOCK8, CD74, MAML3, GNA13, TGFBR1, RPS29, KCNMA1, JAZF1, RPLP1, FCHSD2, CYRIB, RGS1, ARL15, LAPTM5, EPB41L2, TYROBP, RAD51B, NPL, OXR1, ATG7, GNAQ, MGAT4A, CEBPD, MEF2A, ANKRD44

Column: GLIA-69-2933-s004.xlsx-Human_data-Genes_2_papers; GLIA-69-2933-s004.xlsx-Comparison_with_mouse_data-Genes_2_papers
Caption: the presence (1) or the absence of each gene (0) reported per paper (Tables **[Link]**)  Table S4 Supporting Information  Click here for additional data file
Genes (13): ACSL1, GPNMB, ASAH1, RHBDF2, CXCR4, KCNQ3, PTPRJ, SLC1A3, FKBP5, SYNDIG1, CSF1R, SLCO2B1, SPP1
